Paper: PMC9485161
Source: Rummagene, which extracts columns of genes from supplementary tables. Genes are given as human symbols even where the study used another organism, and not in the table's order.

Column: 41467_2022_33263_MOESM3_ESM.xlsx-Sheet_A-poly-Ribosomal_Protein; 41467_2022_33263_MOESM3_ESM.xlsx-Sheet_B-cyto-Ribosomal_Protein; 41467_2022_33263_MOESM3_ESM.xlsx-Sheet_C-WC-Ribosomal_Protein; 41467_2022_33263_MOESM3_ESM.xlsx-Sheet_F-all-Ribosomal_Protein; 41467_2022_33263_MOESM3_ESM.xlsx-Sheet_G-linear-Ribosomal_Protein; and 1 more
Caption: to separate ribosomal species (free subunits, 80S monosomes, and polysomes) into different fractions (Fig. **1**)  Supplementary Data 1
Genes (77): RPS9, RPLP1, RPS28, RPL6, RPL14, RPL28, RPL35, RPL32, RPS8, RPL30, RPS3A, RPS7, RPL13A, RPS15A, RPL34, RPS27A, RPS29, RPL37A, RACK1, RPL11, RPL22, RPS3, RPS17, RPS20, RPS18, RPL7A, RPSA, RPL36, RPL21, RPL18, RPS26, RPS19, RPL36A, RPS5, RPL8, RPL12, RPLP2, RPL17, RPL27, RPL10, RPL35A, RPL27A, RPS16, RPL26, RPL29, RPLP0, RPL10A, RPL31, RPS13, RPL9, RPS12, RPS21, RPS11, RPL38, RPS14, RPL13, RPL24, RPL15, RPL4, RPL18A, RPS2, RPS10, RPL3, RPL19, RPL23A, RPS23, RPL7, RPS24, RPS27, RPS6, RPS25, RPS4X, RPS15, FAU, RPL37, RPL5, RPL23

Column: 41467_2022_33263_MOESM3_ESM.xlsx-Sheet_D-80S-Ribosomal_Protein
Caption: to separate ribosomal species (free subunits, 80S monosomes, and polysomes) into different fractions (Fig. **1**)  Supplementary Data 1
Genes (76): RPS27, RPL6, RPL26, RPL34, RPS17, RPS27A, RPL10, RPS25, RPL22, RACK1, RPS16, RPL31, RPS28, RPL18, RPS12, RPL38, RPS6, RPL30, RPS3, RPLP0, RPS15, RPL10A, RPS26, RPL21, RPL15, RPS8, RPS21, RPL27, FAU, RPS24, RPL24, RPL13, RPL12, RPL27A, RPL36A, RPL29, RPS5, RPL9, RPS10, RPL11, RPS4X, RPS3A, RPL18A, RPL23A, RPS14, RPS23, RPS7, RPL37A, RPS11, RPS19, RPL28, RPS9, RPS29, RPL4, RPL19, RPL3, RPL37, RPL7, RPS18, RPL5, RPL35A, RPL13A, RPL8, RPS15A, RPL14, RPL35, RPL36, RPL32, RPL23, RPL17, RPSA, RPS2, RPL7A, RPS20, RPLP2, RPS13

Column: 41467_2022_33263_MOESM3_ESM.xlsx-Sheet_E-40S_60S-Ribosomal_Protein
Caption: to separate ribosomal species (free subunits, 80S monosomes, and polysomes) into different fractions (Fig. **1**)  Supplementary Data 1
Genes (70): RPS14, RPL29, RPL5, RPL21, RPL10A, RPS19, RPL4, RPS16, RPS26, RPL11, RPL6, RPL18, RPL3, RPL9, RPL14, RPL35, RPLP1, RPL13A, RPS8, RACK1, RPL30, RPS27A, RPL26, RPL23, RPL27A, RPS25, RPS18, RPS9, RPS15A, RPSA, RPS7, RPS10, RPL32, RPL13, RPL18A, RPL38, RPL8, RPS4X, RPL15, RPS13, RPS23, RPL36, RPL35A, RPS3, RPS11, RPS20, RPS24, FAU, RPL7A, RPL22, RPS3A, RPL23A, RPL27, RPL17, RPS2, RPS6, RPS21, RPL7, RPL24, RPS17, RPL28, RPS12, RPL12, RPS28, RPL10, RPS5, RPL31, RPLP0, RPS29, RPL19

Column: 41467_2022_33263_MOESM8_ESM.xlsx-Fig1f-Figure_1f
Genes (80): RPS20, RPL36, RPL8, RPS25, RPS26, RPL41, RPL23, RPS2, RPS18, RPL28, RPL18, RPS28, RPS9, RPS6, RPS10, RPL6, RPL3, RPL9, RPL19, RPS4X, RPS5, RPL11, RPLP2, RPS15, RPS16, RPL10A, RPS19, RPL32, RPL27A, RPL17, RPL13, RPS11, RPL36A, RPS23, RPLP0, RPL35A, RPL26, RPS27, RPS17, RPS8, RPS27A, RPL18A, RPS29, RPS24, RPL27, RPL37, RPL22, RPL10, RPL5, RPL15, UBA52, RPL31, RPL37A, RPL24, RPS3A, RPL13A, RPL23A, RPS7, RPL21, RPL30, RPL7A, RPS3, RPS21, RPL38, RPS13, RPL12, RPL4, RPL39, RPL29, RPS12, RPL7, RPL34, RPSA, RACK1, RPS14, RPLP1, FAU, RPL14, RPS15A, RPL35
